Paper: PMC10585113
Gene lists read by software from the paper's tables and supplementary files (Rummagene). Names were converted to human gene symbols, whatever the organism studied; row order is not kept.

Column: fncel-17-1256299.nxml--Unnamed_0
Caption: 2 × PreMIX (Enzynomics, Korea), 1 μL forward and reverse primers (Sangon Biotech, China) (**Table 1**)  Primers used in PCRATF6Beclin 1BiPCHOPGapdhJNKLC3NGFp62XBP1
Genes (6): XBP1, DDIT3, NGF, MAP1LC3A, ATF6, MAPK8
